Paper: PMC10231643 (part 3 of 8)
Source: Rummagene, which extracts columns of genes from supplementary tables. Genes are given as human symbols even where the study used another organism, and not in the table's order.

Column: Table_5.XLSX-PHENOTYPE_ANALYSIS-Unnamed_3
Caption: be regulated by transcriptional start site selection (Supplementary Table 2). Similarly, in temporal cortex (**Supplementary Table 5**)  Click here for additional data file
Genes (260): AASS, ACADS, ACADSB, ACAN, ACP2, ADA2, ADAMTS13, ADAMTS2, ADGRV1, ADRA2B, ADSS1, AEBP1, AGA, AK9, ALDH3A2, ALDH4A1, ALDH6A1, ALDH7A1, AMPD3, AMT, ANKH, APC, AR, ARHGAP26, ARVCF, ASCL1, ASL, ATAD3A, B4GALNT1, B9D1, BAG3, BCKDHB, BCKDK, BCL6, BHLHA9, BIRC3, BLM, BMPR1B, C5, CA4, CBL, CCT5, CDH1, CDK6, CDKN1A, CDKN2C, CDT1, CEP126, CEP135, CERT1, CFAP410, CLCN4, CLMP, COL4A5, COL7A1, COL9A3, COX4I2, CPS1, CPT2, CRB1, CREB1, CST3, CTHRC1, CXCR4, CYLD, CYP11A1, DGKE, DHODH, DKK1, DLL4, DNAJB6, DPYS, DYNC2LI1, DYRK1B, DYSF, EFEMP1, EFEMP2, ELOVL4, EPCAM, ERBB2, ERMARD, FAH, FANCC, FAT4, FBP1, FECH, FGFR1, FGFR3, FLT3, FOS, FREM1, FUS, FUT8, FUZ, G6PC3, GALE, GALK1, GALT, GAMT, GAN, GCDH, GJC2, GLI3, GLIS3, GPD1, GPNMB, GPR143, GPT2, GSS, GTF2E2, HAAO, HBB, HGSNAT, HIBCH, HLA-DRB1, HMGCL, HSD17B3, HSPB1, HSPD1, HYCC1, IDH2, IFRD1, IFT52, IGF1R, IL10RA, IL11RA, ING1, INTU, IRF5, ITGA8, ITPA, KCNA5, KCNJ8, KIF11, KIF5A, KIRREL3, KLF6, KRT81, LDB3, LDLR, LFNG, LMF1, LPL, MAP3K7, MASP1, MATN3, MCCC2, MCM5, MECP2, MECR, MFSD8, MGMT, MIPEP, MLC1, MOG, MSMO1, MSR1, MST1, MTR, MYL3, MYO5A, NAGLU, NDUFAF3, NEB, NEK8, NEXN, NFKBIA, NHLRC1, NIPAL4, NLRP3, NPHP4, NR4A3, NSUN2, OBSL1, ODAD3, OPLAH, OSGEP, P3H2, P4HA2, PCCB, PCK2, PDE4D, PDE6B, PDGFRA, PEX10, PEX16, PEX7, PGAP2, PGAP3, PHF6, PIGL, PIP5K1C, PLCB4, PLEKHG4, PLOD1, PLOD3, PNPT1, PPOX, PRCD, PRODH, PROM1, PTEN, PTPN14, PYCR2, PYGL, QDPR, RAB27A, REEP6, RLBP1, RNASEH2A, RNASEL, RNF168, RNF6, ROGDI, SACS, SAMD9L, SAT1, SATB2, SC5D, SEMA3C, SEMA3E, SERPINH1, SGSH, SH3PXD2B, SLC13A5, SLC16A1, SLC1A2, SLC24A1, SLC25A13, SLC2A10, SLC37A4, SLC39A14, SLC39A4, SLC4A4, SLC6A1, SLX4, SPART, SPR, SRD5A3, STING1, TARDBP, TCN2, TGFBI, THPO, TKT, TNFAIP3, TNFRSF10B, TRAIP, TTBK2, TTC8, TUBGCP4, UCP2, USH1C, VPS33B, WAC, WDR73, XIAP, ZBTB16, ZDHHC9, ZNF141

Column: Table_5.XLSX-GSEA_ANALYSIS-Unnamed_3
Caption: be regulated by transcriptional start site selection (Supplementary Table 2). Similarly, in temporal cortex (**Supplementary Table 5**)  Click here for additional data file
Genes (757): ABCA2, ABCD3, ABHD2, ABHD4, ACACA, ACSL3, ACTC1, ACTN1, ACTR3, ACVR1B, ADA, ADAM19, ADAMTS1, ADCY1, ADCY9, ADGRL2, ADGRL4, ADIPOR2, ADM, AEN, AGGF1, AGO2, AK4, AKAP12, AKAP13, AKT3, ALDH1A1, ALDH1A3, ALDH9A1, ALS2, AMD1, AMPD3, AMPH, ANGPTL4, ANKH, ANLN, ANXA1, ANXA2, APAF1, APC, APPBP2, AR, ARFGEF1, ARHGAP27, ARHGAP29, ARHGAP5, ARHGEF12, ARHGEF3, ARHGEF7, ARHGEF9, ARID4A, ARID5B, ATF1, ATF3, ATF4, ATF6, ATG4B, ATP2A2, ATP2B1, ATP2C1, ATRX, AZGP1, B4GALT1, B4GALT5, BAG3, BAIAP2, BANF1, BARD1, BASP1, BBOX1, BCAT1, BCL11B, BCL2L1, BCL2L11, BCL6, BIRC3, BMF, BMP2, BMPR1A, BMPR1B, BMPR2, BTG1, BTG2, BUB3, C5, C5AR1, CA2, CAB39, CAB39L, CACYBP, CALB2, CALCRL, CALD1, CAP2, CASP4, CASP6, CBL, CCL2, CCN1, CCN2, CCNA2, CCNF, CCNG1, CCNK, CCNT1, CCP110, CCSER2, CCT3, CCT4, CCT5, CCT6A, CCT7, CD14, CD2AP, CD44, CD59, CD69, CD83, CD86, CDC42BPA, CDC6, CDH2, CDH6, CDK2, CDK6, CDKN1A, CDKN1B, CDKN2B, CDKN2C, CEBPG, CELF2, CEP250, CEP72, CHAC1, CHEK1, CHRNA5, CKS1B, CKS2, CLASP1, CLEC5A, CLIP1, CLIP2, CNOT2, CNOT4, CNOT6, CNP, COL11A1, COL4A1, COL5A2, COLGALT1, COPZ2, CREBBP, CSRNP2, CTCF, CTSC, CUL1, CUL3, CXCL1, CXCL8, CXCR4, CYFIP2, CYLD, CYP7B1, DAB2, DBF4, DBI, DCBLD2, DCP1A, DCP2, DDIT3, DDX10, DDX21, DDX60, DEK, DHCR24, DHCR7, DHX15, DHX58, DKC1, DKK1, DLG1, DLK2, DMD, DNAJA1, DNAJA4, DNAJB1, DNAJB4, DNAJB9, DNAJC3, DNTTIP2, DR1, DRAM1, DUSP1, DUSP3, DYRK1A, E2F4, ECSIT, ECT2, EDC4, EFNA5, EIF2AK2, EIF2AK3, EIF2S2, EIF3J, EIF4A2, EIF4E, EIF4EBP1, EIF4G1, EIF4G2, EIF5, ELF1, ELL2, ELOVL5, ELOVL6, ELP1, EMP3, EPB41, EPHA2, EPHX2, EPSTI1, ERO1A, ERRFI1, ETF1, ETS1, ETV4, F2R, FADS1, FADS2, FANCC, FBLN5, FBXO5, FBXW7, FDFT1, FGF13, FGF17, FGF22, FGFR1, FGFR3, FGGY, FGL2, FKBP4, FLNA, FOS, FOSB, FOSL1, FOSL2, FOXN3, FOXO3, FPR1, FURIN, G0S2, G3BP1, GABRA3, GADD45A, GADD45B, GADD45G, GAL, GALM, GAMT, GBE1, GEM, GFPT2, GGA2, GLRX, GLS, GMPS, GNAI3, GPD1L, GPNMB, GPR183, GPRC5C, GREM1, GRK5, GSK3B, GSPT1, GSR, GSTK1, GUCY1A1, GUCY1B1, H1-2, H2AC25, H2AZ1, H2BC12, HDGF, HERC3, HERC6, HERPUD1, HEXIM1, HIF1A, HK2, HMGA1, HMGCR, HMGCS1, HMOX1, HNRNPA2B1, HNRNPA3, HNRNPC, HNRNPR, HOOK3, HSD11B1, HSD17B7, HSP90AB1, HSP90B1, HSPA13, HSPA4, HSPA4L, HSPA5, HSPA8, HSPA9, HSPB1, HSPB8, HSPD1, HYAL2, HYCC2, IDH2, IDI1, IDUA, IER3, IFI27, IFI35, IFI44, IFI44L, IFIH1, IFIT1, IFIT3, IFRD1, IGF1R, IGF2R, IGFBP2, IGFBP5, IKZF2, IL10RA, IL15RA, IL1R1, IL3RA, INCENP, INPP4B, INPP5F, INSIG1, IRAK2, IRS1, IRS2, ISG15, ISG20, ITGB8, ITSN1, JAG1, JMJD6, KCNA3, KCNJ8, KCNMA1, KIF11, KIF1B, KIF3B, KIF3C, KIF5A, KIF5B, KIF5C, KIFAP3, KIT, KLF6, KLF7, KLF9, KLK7, KMT5A, KPNA2, KRT19, LAMC1, LAPTM5, LARGE1, LATS1, LCP1, LCP2, LDHA, LDLR, LEF1, LFNG, LGALS3BP, LIFR, LMAN1, LPL, LSM1, MAFF, MAGIX, MAP1B, MAP2K3, MAP3K20, MAP3K7, MAP3K8, MAPK1, MAPK10, MAPK14, MAPK8, MAPK9, MAPKAPK2, MAPRE1, MAPT, MAST4, MCL1, ME1, MGP, MID1IP1, MIOS, MKNK2, MLLT11, MMP14, MMP16, MPZL2, MSR1, MT1E, MT2A, MTHFD2, MTHFD2L, MXD1, MYH10, MYH9, MYL12A, MYOF, NABP1, NAMPT, NAP1L1, NCBP1, NCK1, NCK2, NCOA3, NCOA4, NDRG1, NEDD4L, NEDD9, NEFH, NFIB, NFIL3, NFKB1, NFKBIA, NFKBIZ, NGB, NGLY1, NHLH2, NIN, NIPBL, NKX3-1, NMT1, NOLC1, NOP14, NOP16, NOP2, NPTX2, NPY1R, NR1D2, NR3C1, NR4A1, NR4A2, NR4A3, NUDT15, NUP50, NUP98, NUPR1, OAS1, ODC1, OPRK1, OSGIN1, OSM, OSMR, P2RX6, P2RX7, P4HA1, P4HA2, PAFAH1B1, PAIP1, PALLD, PAOX, PARP12, PCBP1, PCDH7, PCGF5, PCK1, PCM1, PDE6B, PDIA6, PDK3, PDS5B, PECAM1, PEX11G, PEX16, PEX7, PFKFB3, PGAM2, PGK1, PGM2, PHF3, PHLDA1, PIAS1, PIKFYVE, PIM1, PIPOX, PITPNB, PITPNC1, PKD2, PLAUR, PLCB1, PLCB4, PLCL1, PLIN2, PLK1, PLOD1, PLOD3, PLSCR1, PMEPA1, PML, PNMT, PNP, PNRC1, PPA1, PPARG, PPAT, PPM1A, PPM1D, PPP1R15A, PPP4R2, PREX1, PRKAA2, PRKAR2A, PRKAR2B, PRKCA, PRKCB, PRKCE, PRKG2, PRNP, PROCR, PRODH, PRP4K, PRPS2, PRRX1, PSMB9, PSMD12, PSPH, PTCH1, PTEN, PTGES3, PTGS2, PTHLH, PTPN11, PTPN14, PTTG1, PTX3, PVR, QDPR, RAB27A, RAB4A, RABGAP1L, RAD23B, RAD54L, RAF1, RALB, RALBP1, RAN, RANBP9, RAPGEF5, RASA1, RASGRP1, RB1, RBP1, RBPMS, REL, RELA, RETSAT, RGS1, RGS11, RGS16, RGS4, RHBDF2, RHOF, RICTOR, RIPK2, RIT1, RNASEL, RNF144B, ROCK1, RORA, RPS27L, RPS6KA3, RRAD, RRAGD, RRP8, RSAD2, RTP4, RUNX1, S100A10, S100A4, SAMD9L, SASS6, SAT1, SATB1, SC5D, SEC24D, SEC61A1, SELENOP, SELL, SERBP1, SERPINA3, SERPINA5, SERPINE1, SERPINH1, SESN1, SET, SGCD, SHC1, SHMT2, SHROOM2, SIAH2, SIDT1, SKAP2, SKI, SLA, SLC12A2, SLC19A2, SLC1A1, SLC1A5, SLC27A2, SLC2A1, SLC2A3, SLC30A3, SLC35B2, SLC38A1, SLC38A2, SLC38A3, SLC3A2, SLC67A1, SLC6A12, SLC6A6, SLC7A1, SLC7A2, SLCO1A2, SLIT3, SLPI, SMAD1, SMAD2, SMARCC1, SMC1A, SMC4, SMPDL3A, SMS, SNAP91, SNRPG, SNX9, SOCS2, SOCS3, SORBS2, SOS1, SPARC, SPHK1, SPP1, SPR, SPRED2, SPSB1, SPTBN1, SQLE, SQSTM1, SRF, SRPK1, SRPX, SRSF1, SRSF10, SRSF7, SSB, SSH2, SSR1, STAG1, STARD4, STARD7, STAT2, STAU1, STC2, STIP1, STK38L, STK39, STOM, SWAP70, SYNCRIP, SYNJ2, SYNPO, TACC3, TAP1, TARDBP, TARS1, TBC1D30, TBK1, TCP1, TENT4A, TES, TFPI, TGFBI, TGIF1, THNSL2, TIAM1, TIMP1, TIPARP, TLE3, TLK1, TLR2, TM4SF1, TMEM97, TMPO, TNFAIP3, TNFAIP6, TNFRSF12A, TNFRSF1A, TNFRSF1B, TOGARAM1, TOMM70, TOP1, TOR1AIP2, TPBG, TPM1, TPM4, TPX2, TRAF2, TRIO, TRIP10, TSC22D1, TTC39A, TTC39B, TXNIP, TXNRD1, UAP1, UBA7, UBE2D3, UCK2, UGCG, UPF1, VAPA, VAV2, VCAN, VCL, VEGFA, WASF2, WASL, WDR33, WDR37, WNT5A, WWP1, WWTR1, XBP1, XIAP, XPO1, XPOT, YTHDC1, YWHAB, YWHAQ, ZBTB10, ZBTB16, ZC3H12A, ZFP36, ZFP36L1, ZMAT3, ZMIZ1, ZNF365

Column: Table_5.XLSX-REGULATED_PATTERNS-EXONS-Unnamed_2
Caption: be regulated by transcriptional start site selection (Supplementary Table 2). Similarly, in temporal cortex (**Supplementary Table 5**)  Click here for additional data file
Genes (1636): AACS, ABCA2, ABCA8, ABCC5, ABCC8, ABCD3, ABCD4, ABHD10, ABHD12B, ABHD6, ABLIM2, ACADM, ACADSB, ACADVL, ACAP3, ACBD5, ACOT9, ACP2, ACSL1, ACSS2, ACTL6B, ADAM10, ADAM22, ADAMTS10, ADAMTS13, ADAMTS14, ADARB2, ADCY2, ADCYAP1R1, ADGRB1, ADGRB2, ADGRL1, ADGRL3, ADIPOR1, ADSS2, AGO4, AGPAT4, AGRN, AGT, AHCY, AHI1, AIG1, AK2, AK9, AKAP5, AKAP8L, AKAP9, AKIP1, AKR1A1, AKT2, ALDH16A1, ALDH1A3, ALDH1L1, ALDH2, ALDH4A1, ALG13, ALG2, ALMS1, ALOX5, AMDHD2, AMER2, AMOTL2, AMPD2, AMZ2, ANAPC16, ANAPC2, ANAPC5, ANK2, ANKLE2, ANKMY1, ANKRD10, ANKRD11, ANKRD12, ANKRD16, ANKRD24, ANKRD46, ANKRD6, ANKRD65, ANKS6, ANKZF1, ANLN, ANO8, AP1G1, AP1G2, APBB3, APLP1, APLP2, APP, ARAP2, ARF5, ARFGAP2, ARFIP2, ARHGAP1, ARHGAP12, ARHGAP17, ARHGAP21, ARHGDIA, ARHGEF10, ARHGEF10L, ARHGEF17, ARHGEF37, ARHGEF40, ARL16, ARL6, ARL6IP6, ARMC1, ARMC10, ARMCX4, ARMCX6, ARPP19, ARPP21, ARRB2, ASAP2, ASPH, ASPHD1, ASPSCR1, ASXL1, ATAD3B, ATF4, ATF7, ATG13, ATG14, ATG16L2, ATG2B, ATOSA, ATP13A2, ATP2B3, ATP2C1, ATP5F1D, ATP5IF1, ATP5MK, ATP5PO, ATP6V0A1, ATP6V0E2, ATP6V1H, ATXN2, ATXN2L, AUTS2, AZGP1, AZIN2, B3GAT3, B3GNT4, B4GALT4, BAIAP2, BANP, BAZ2B, BCAM, BCHE, BCKDHB, BCL2L1, BCL2L13, BCL2L2, BCL9, BCO2, BCOR, BDH1, BDH2, BEST1, BET1, BIN1, BIRC2, BKGD, BLOC1S6, BOK, BPHL, BRAT1, BRD9, BRF1, BROX, BRSK2, BSDC1, BSG, BTBD10, BUD23, C12orf76, C15orf61, C17orf75, C1GALT1, C1orf159, C1orf198, C1orf35, C3orf18, C8orf34, C9orf85, CA11, CABIN1, CABYR, CACNA1B, CACNA1D, CACNA1E, CACNB1, CACNG7, CACTIN, CADM1, CADM2, CADPS, CALD1, CALM1, CAMK2B, CAMKK1, CAMKK2, CAMKV, CANT1, CAPRIN2, CAPZA1, CARMIL2, CARMIL3, CARS1, CARS2, CASD1, CASKIN1, CAST, CBFA2T2, CBX7, CBY1, CCDC125, CCDC13, CCDC14, CCDC25, CCDC3, CCDC57, CCDC66, CCDC77, CCDC88A, CCDC88B, CCDC90B, CCDC92, CCNL2, CCNQ, CD14, CD200, CD46, CD99, CDC14B, CDC25B, CDC42BPA, CDH23, CDIP1, CDK10, CDK18, CDK19, CDK20, CDK2AP1, CDK5, CDK5RAP1, CDK5RAP2, CDK8, CDS2, CELF3, CELSR3, CENPT, CENPX, CEP192, CEP290, CEP43, CEP70, CEP95, CEP97, CEPT1, CERCAM, CERS2, CERS4, CERS5, CFAP119, CFAP36, CFAP68, CFLAR, CHCHD7, CHD1L, CHD5, CHD6, CHGA, CHI3L1, CHL1, CHMP2B, CHRD, CIB1, CIDEA, CIRBP, CIT, CIZ1, CLASP2, CLASRP, CLCA4, CLDND1, CLINT1, CLIP1, CLK4, CLN3, CLN6, CLTB, CMC2, CNOT10, CNOT3, CNOT8, CNP, CNPY3, CNR1, CNTNAP1, CNTNAP4, COASY, COBLL1, COL16A1, COL18A1, COL21A1, COL7A1, COL9A3, COMMD4, COMT, COPA, COPB2, COPE, COPS3, COPS4, COQ4, CORO6, COX7A2, COXFA4L2, CPAP, CPNE5, CPNE6, CPNE9, CPSF4, CPT1C, CRAT, CREB1, CREM, CRHR2, CRIP3, CRLS1, CRYL1, CRYZ, CSDE1, CSGALNACT1, CSPP1, CST3, CTPS1, CTSH, CTTN, CUL4B, CUTA, CUX1, CXCL12, CXXC1, CYB561D2, CYBC1, CYP2J2, CYP46A1, CYP4X1, CYRIB, CZIB, DACH2, DAPK1, DAZAP2, DBNDD2, DBNL, DCAF10, DCAF16, DCAF4, DCAF6, DCLK2, DCTN3, DCUN1D5, DDAH2, DDHD1, DDX24, DDX42, DDX51, DDX55, DEGS1, DELE1, DENND4B, DGAT1, DGCR6, DGCR6L, DGCR8, DGKA, DGKG, DHPS, DHRS12, DHX15, DHX33, DICER1, DIP2A, DIS3, DLG1, DLG2, DLST, DMD, DMPK, DMRT2, DMTF1, DMXL1, DNAAF11, DNAJB14, DNAJB6, DNAJC10, DNAJC17, DNAJC2, DNHD1, DNM1L, DNMT1, DOC2A, DOCK10, DOCK7, DOCK9, DOLPP1, DOP1A, DOT1L, DPP7, DPP9, DPY19L2, DPYSL4, DPYSL5, DRAM2, DRC4, DRG2, DTNA, DYNC1LI2, DYNLL1, DYNLRB1, DYRK1B, DYSF, E2F4, E2F6, ECHDC1, ECHDC2, EDEM1, EEF1A2, EEIG1, EFEMP1, EFEMP2, EFR3A, EFS, EIF2D, EIF4ENIF1, EIF4G3, EIF4H, EIF5, ELF2, ELMOD3, ELN, ELP2, ELP5, EML3, EMSY, ENAH, ENC1, ENOSF1, ENPP2, ENTREP3, ENY2, EOGT, EPB41L1, EPB41L3, EPHA5, EPHB6, EPHX2, ERAP1, ERBB3, ERCC1, ERICH1, ESYT3, ETFA, EVI2A, EVI5, EVL, EWSR1, EXD3, EXOC7, EXOSC10, EXOSC8, EXOSC9, EXTL1, EZH1, FAAH, FAAP20, FAIM, FAM107B, FAM13A, FAM13B, FAM13C, FAM168A, FAM229A, FAM3A, FANCA, FANCL, FARSB, FASTK, FASTKD1, FASTKD4, FAXDC2, FBXL6, FBXW11, FBXW2, FCHO1, FCHSD1, FDPS, FECH, FES, FEZ2, FGF9, FGFR1, FGFR2, FHIP2B, FIP1L1, FKBP11, FKBP8, FKBP9, FKRP, FLAD1, FLII, FLNA, FNBP1L, FOLH1, FRA10AC1, FREM1, FRMD5, FSD1, FTCD, FTH1, FTL, FUBP1, FUCA1, FUS, FYN, G2E3, GAB1, GABBR1, GAK, GAL3ST1, GALNT11, GALT, GAP43, GAPVD1, GAS2L1, GATD1, GATD3, GBA2, GFAP, GFPT2, GGA1, GGCT, GGT5, GHDC, GIN1, GLDN, GLIPR2, GLMP, GLRX, GLS, GLS2, GLT8D1, GLUL, GMFB, GMPPA, GNAI2, GNAO1, GNAS, GNB3, GNG5, GOLGA2, GOLGA4, GON4L, GOPC, GORASP1, GOSR2, GPC1, GPER1, GPR17, GPRASP1, GPS1, GPT, GRAMD2B, GRHPR, GRIK2, GRIK5, GRIN2C, GRIPAP1, GSN, GSS, GSTM3, GSTO1, GTF3C5, GTPBP8, GUK1, HABP4, HAPLN2, HAUS4, HAUS5, HBEGF, HBS1L, HCFC2, HCN2, HCN3, HDAC11, HDAC3, HDAC5, HDAC7, HDGF, HEATR3, HEBP2, HECTD3, HEMK1, HEPH, HERC1, HERPUD2, HGS, HID1, HINT3, HIRIP3, HLA-A, HLA-B, HLA-C, HLA-DPB1, HLA-DRA, HLA-DRB1, HM13, HMBOX1, HMGB2, HMGN5, HNRNPA3, HNRNPC, HNRNPD, HNRNPDL, HNRNPH1, HOMER3, HOPX, HP1BP3, HPCAL1, HPN, HPS1, HPS4, HR, HRH3, HSBP1L1, HSD17B4, HSDL1, HSPA12A, HSPH1, HTRA2, HYAL2, ICA1, ID4, IFIT3, IFRD1, IFT122, IFT27, IFT38, IKBIP, IL17RC, IL4R, ILF3, INIP, INPP5J, INTS1, INTS11, INTS6, INTS6L, INTS9, IP6K2, IRAG1, IRAG2, IRF7, ISOC2, ITGB4, ITPA, ITPK1, ITPRID2, ITSN2, IVD, IZUMO4, JAK3, JKAMP, JMJD6, KALRN, KANSL1L, KANSL3, KAT5, KATNAL2, KATNB1, KCNAB2, KCNAB3, KCND3, KCNH8, KCNIP2, KCNK9, KCTD17, KCTD3, KDM2B, KDM5C, KDM6B, KEAP1, KEL, KIAA0930, KIAA1586, KIAA1755, KIF13B, KIF1B, KIF9, KIFBP, KLC2, KLHL2, KLHL7, KMT2E, KMT5C, KNSTRN, KRABD5, KREMEN1, KRIT1, KYAT1, L3HYPDH, LACC1, LAMA2, LAMA4, LAMA5, LARP1B, LARP4, LARP6, LARS1, LAS1L, LAT2, LCNL1, LDB3, LDHD, LETMD1, LGI4, LGMN, LGR5, LIAT1, LIG1, LIMA1, LIMCH1, LIMK1, LIN7B, LINS1, LIPA, LIPE, LIPT1, LLGL1, LLGL2, LMO7, LMTK1, LNPEP, LRATD1, LRBA, LRFN5, LRP2, LRP2BP, LRP8, LRPAP1, LRPPRC, LRRC14, LRRC28, LRRC7, LRRC8A, LRRC8B, LRRC8D, LRRFIP2, LTBP3, LTBP4, LUC7L, LUC7L3, LY6H, LYPLAL1, LYRM2, LYSMD2, LZTS2, MACF1, MADD, MAEA, MAN1A2, MAN2A2, MAN2C1, MAP1B, MAP2K7, MAP3K13, MAP3K6, MAP3K9, MAP7, MAPDA, MAPT, MARCHF6, MARCHF7, MARF1, MARK2, MAST1, MAST4, MATCAP2, MATK, MBD6, MBOAT2, MBP, MCCC1, MCF2, MCM3, MCM3AP, MCRIP1, MCRIP2, MDM4, ME3, MECR, MED11, MED12, MED14, MED15, MED16, MED24, MEGF10, MEGF11, METTL13, METTL15, METTL26, METTL2B, METTL5, MFF, MFSD11, MFSD12, MGRN1, MICAL3, MICALL2, MID2, MIER2, MINK1, MITD1, MIX23, MKNK2, MLF1, MLH3, MLXIPL, MMP17, MMP28, MMS19, MNMIP1, MOB2, MON1A, MORF4L2, MOSPD3, MPDZ, MPND, MRPL18, MRPL20, MRPL21, MRPL27, MRPL55, MRPS12, MRPS18C, MRPS25, MSL1, MSL3, MTA1, MTA2, MTFR1L, MTG2, MTMR1, MTSS1, MTSS2, MUC20, MVK, MXRA8, MYBPC1, MYH14, MYH9, MYO15A, MYO15B, MYO18A, MYO6, MYO9B, MYRF, MYSM1, MYT1L, N4BP2L1, NAALAD2, NAB2, NACAD, NAGK, NAP1L1, NAT14, NCAN, NCAPD2, NCBP3, NCKAP5L, NDRG1, NDRG2, NDRG4, NDUFAF5, NDUFAF6, NDUFB10, NDUFS8, NECAB1, NECAB2, NEIL1, NEIL2, NEK1, NEK11, NEK9, NEMF, NEO1, NFASC, NFIC, NFIX, NIPA2, NIPBL, NIPSNAP2, NIPSNAP3B, NKTR, NLGN2, NLRX1, NME5, NME9, NMRAL1, NOL4L, NOL8, NOP53, NOP56, NOXA1, NPAS1, NPAS2, NPC1, NPM2, NRBP2, NRF1, NRG1, NRGN, NRIP1, NRSN1, NRXN1, NRXN2, NSD3, NSL1, NSMCE2, NSUN2, NSUN5, NT5C, NT5C2, NTM, NTMT1, NTRK2, NUB1, NUDT14, NUDT17, NUDT22, NUMB, NUP42, OBSL1, ODF2, OMA1, OPALIN, ORC4, ORMDL1, OS9, OSBPL3, OSBPL6, OXR1, P2RX6, P2RX7, PABIR2, PACRGL, PACS2, PADI2, PAPOLG, PAQR4, PAQR6, PARL, PARP2, PARP8, PCBP4, PCDH9, PCF11, PCGF3, PCM1, PCNP, PCSK6, PCTP, PCYT1B, PDAP1, PDE1A, PDE1C, PDE2A, PDE6B, PDE8A, PDE9A, PDHA1, PDLIM5, PDP1, PDXDC1, PDZD7, PELI3, PEX5L, PFKFB2, PFKL, PGAP3, PHACTR3, PHAF1, PHB2, PHC1, PHF20L1, PHF21A, PHF24, PHF6, PHKB, PHLDB1, PHTF1, PHYHIP, PHYKPL, PI16, PIGC, PIGT, PIH1D1, PIM3, PITPNA, PITPNB, PITRM1, PKD1, PLA2G15, PLA2G5, PLA2G6, PLAGL1, PLCH2, PLEKHG5, PLEKHH2, PLEKHJ1, PLOD2, PLP1, PLPPR1, PLSCR4, PLTP, PLXNA1, PLXNB1, PML, PMP2, PMP22, PMS2, PNCK, PNISR, PNPLA6, PNPLA7, PNPLA8, POFUT2, POGLUT2, POGZ, POLB, POLG, POLK, POLR2G, POLR2H, POLR3GL, POLR3H, POMT1, POMZP3, POR, PPA2, PPFIA2, PPFIBP2, PPHLN1, PPIA, PPIL2, PPP1CC, PPP1R16A, PPP1R1A, PPP1R1B, PPP1R2, PPP1R21, PPP1R3E, PPP1R9A, PPP2R1B, PPP2R2B, PPP2R3C, PQBP1, PRDM15, PRDX1, PREPL, PRKAB2, PRKACB, PRKAG2, PRKCG, PRKCSH, PRKDC, PRMT1, PRMT8, PRODH, PRP4K, PRPF3, PRPF31, PRPF38B, PRPF6, PRPSAP2, PRR14, PRRX1, PRUNE2, PRX, PSAT1, PSD, PSD4, PSMA4, PSMB10, PSMB4, PSMC6, PSMD2, PSMD6, PSME1, PSME2, PSME3IP1, PTAR1, PTGDS, PTH1R, PTK2, PTK2B, PTP4A3, PTPN13, PTPN18, PTPN23, PTPRE, PTPRK, PTPRM, PTPRN, PTPRS, PUF60, PVR, PXK, PYCR2, QTGAL, R3HDM1, RAB11FIP4, RAB15, RAB18, RAB1A, RAB3GAP2, RAB3IL1, RAB3IP, RAB4A, RABGAP1L, RABL2B, RAD51C, RAD52, RADX, RAN, RANBP1, RANBP3L, RANGRF, RAP1GAP2, RAPGEF2, RAPGEF3, RARS2, RASA1, RASA2, RASAL1, RASGRF2, RASSF4, RBCK1, RBFOX2, RBIS, RBL2, RBM11, RBM3, RBM39, RBMX, RC3H2, RCBTB1, RCBTB2, RCOR3, RECQL5, REX1BD, RFPL2, RFXANK, RGL1, RGS1, RGS11, RGS20, RGS7, RHBDD3, RHOA, RHOQ, RHOT1, RHOT2, RHPN1, RIC3, RIC8B, RIF1, RILPL1, RIMBP2, RIMKLB, RIN1, RING1, RIOX2, RIPK1, RIPOR2, RMDN1, RMP64, RNF167, RNF185, RNF207, RNF216, RNF217, RNF24, RNF25, RNF7, RNH1, RNMT, RNPS1, RO60, RPAIN, RPE, RPL10, RPL11, RPL26L1, RPL27, RPL28, RPL6, RPRD2, RPS6KB1, RPS6KC1, RPS6KL1, RPS9, RPUSD1, RRN3, RSAD1, RSPRY1, RSRC2, RSRP1, RTN3, RUBCN, RUFY1, RUNDC3A, RUVBL2, RXRB, RYR3, S100A13, S100B, SAC3D1, SAE1, SALL2, SAMHD1, SAP30BP, SAR1B, SAYSD1, SBF1, SCAMP3, SCARB1, SCML1, SCN2A, SCNN1D, SCPEP1, SCRIB, SDCCAG8, SDF2, SDF4, SEC13, SECISBP2L, SELENOF, SEMA4B, SEMA4D, SEMA6A, SENP2, SENP6, SENP7, SEPTIN8, SERAC1, SERINC3, SERP1, SERPINA3, SERPINB6, SESTD1, SETD5, SETD6, SETD7, SETD9, SEZ6L2, SF1, SF3B1, SFI1, SGIP1, SGSM2, SH3YL1, SHKBP1, SHMT1, SHROOM4, SHTN1, SIGIRR, SIK3, SIN3B, SIRT3, SKIC3, SLAIN1, SLC12A5, SLC12A9, SLC14A1, SLC22A15, SLC23A2, SLC25A19, SLC25A27, SLC25A29, SLC25A3, SLC25A39, SLC25A45, SLC26A6, SLC2A11, SLC2A6, SLC35A5, SLC35C1, SLC35D4, SLC35G2, SLC35H1, SLC38A10, SLC39A3, SLC3A2, SLC4A8, SLC5A11, SLC5A6, SLC66A1, SLC6A12, SLC6A13, SLC6A6, SLC6A8, SLC6A9, SLC8A3, SLC9A5, SLC9D1, SLCO1A2, SLCO1C1, SLCO4A1, SLTM, SMAD6, SMAD9, SMG7, SMIM30, SMNDC1, SMPD4, SNAPC5, SNED1, SNORC, SNRNP35, SNRNP48, SNRPC, SNX17, SNX21, SNX22, SNX25, SNX32, SON, SPAG16, SPAG8, SPATA20, SPEF2, SPEG, SPG7, SPHK2, SPIN1, SPIN3, SPOCK2, SPOP, SPP1, SPPL2B, SPTLC1, SRCIN1, SREBF1, SREBF2, SREK1, SREK1IP1, SRP14, SRPK2, SRSF10, SRSF11, SRSF4, SRSF5, SS18L1, SSH3, SSX2IP, ST18, ST3GAL6, ST6GALNAC6, STAMBP, STARD3, STARD4, STEAP2, STK11, STK24, STK35, STMN4, STOML1, STPG1, STRN3, STX18, SUGP1, SUGP2, SUOX, SYBU, SYMPK, SYNRG, SYT3, SYTL2, TADA2A, TAF1C, TANGO2, TARBP1, TARDBP, TARS3, TBC1D14, TBC1D17, TBC1D19, TBC1D20, TBCB, TBCD, TBCE, TCAF1, TCEA2, TCEAL1, TCF12, TCF25, TDG, TELO2, TEPSIN, TERF1, TESPA1, TEX30, TF, TGFBR3L, TGFBRAP1, THAP9, THBS4, THOC1, THOC5, THTPA, THYN1, TIA1, TIAL1, TJAP1, TLE3, TLN2, TM7SF2, TMA7, TMED4, TMEM106C, TMEM108, TMEM116, TMEM120B, TMEM126B, TMEM128, TMEM129, TMEM134, TMEM144, TMEM164, TMEM165, TMEM170A, TMEM184B, TMEM230, TMEM250, TMEM259, TMEM273, TMEM39B, TMEM59, TMEM62, TMEM63A, TMEM63B, TMEM70, TMEM74B, TMEM80, TMEM94, TMEM9B, TMPO, TMPRSS5, TMTC4, TNFRSF14, TNFRSF25, TNK2, TNNT1, TNRC6A, TNS1, TOM1L1, TOP3B, TOX4, TPCN1, TPCN2, TPM1, TPM4, TPP1, TPR, TPRN, TRAFD1, TRAK2, TRAPPC12, TRAPPC2L, TRAPPC3, TRIM13, TRIM24, TRIP10, TRMT1, TRMT11, TRMT2A, TRMT44, TRNAU1AP, TRO, TRPC1, TRPM2, TRPM4, TRPV3, TSC2, TSEN2, TSEN34, TSN, TSPAN13, TSPAN15, TSPO, TSPOAP1, TTC19, TTC21A, TTC3, TTC31, TTC32, TTC7A, TTLL11, TTLL7, TTYH1, TTYH2, TTYH3, TUBGCP6, TYROBP, U2SURP, UBAC2, UBAP1, UBE2B, UBE2D3, UBE3A, UBE3B, UBFD1, UBL7, UBR3, UBXN11, UBXN4, UCK1, UHRF2, ULK2, ULK3, UNC119, UNKL, UPF3B, UPRT, USP15, USP16, USP19, USP28, USP35, USP45, USP48, USP54, UTP23, VAMP4, VIPR1, VMA22, VPS13A, VPS26C, VPS28, VPS4B, VPS54, VPS8, VPS9D1, VRK2, VWC2, WARS2, WASHC2C, WDR18, WDR27, WDR4, WDR48, WDR54, WDR73, WDR91, WDR97, WIPI1, WIZ, WSB1, XAB2, XPA, XPO1, XRCC1, YME1L1, YPEL5, ZBBX, ZBTB44, ZC2HC1A, ZC3H13, ZC3H6, ZCCHC10, ZCCHC17, ZCCHC2, ZCCHC8, ZDHHC16, ZDHHC8, ZFAND1, ZFP36L1, ZFP90, ZFR2, ZFYVE16, ZFYVE19, ZFYVE28, ZMAT1, ZMYND8, ZNF138, ZNF142, ZNF146, ZNF189, ZNF205, ZNF207, ZNF213, ZNF232, ZNF248, ZNF283, ZNF302, ZNF320, ZNF333, ZNF33A, ZNF37A, ZNF384, ZNF415, ZNF429, ZNF444, ZNF449, ZNF521, ZNF529, ZNF532, ZNF667, ZNF711, ZNF738, ZNF75A, ZNF76, ZNF771, ZNF789, ZNF800, ZNF821, ZNF83, ZNF844, ZNF875, ZRSR2, ZSCAN18, ZXDC, ZYX
